Paper: PMC10962733
Source: Rummagene, which extracts columns of genes from supplementary tables. Genes are given as human symbols even where the study used another organism, and not in the table's order.

Column: media-1.pdf-0-Gene
Genes (15): TNF TGFB1 INSR SERPINE1 IL1A COL1A1 CCL2 GAPDH CDKN1A CDKN2A ACTA2 IFNG HPRT1 ACTB CCL5

Column: media-1.pdf-6-Unnamed_1
Genes (5): ADAM17 BTLA ICAM1 CD58 CD40

Column: media-1.pdf-7-ICOSLG
Genes (7): TGFB1 ITGB2 TNF IL7 IL18 PECAM1 IL15
